Paper: PMC10953070
Source: Rummagene, which extracts columns of genes from supplementary tables. Genes are given as human symbols even where the study used another organism, and not in the table's order.

Column: sj-docx-1-cll-10.1177_09636897241236584.docx-0-Unnamed_0
Genes (25): CCL1 CCL11 CCL17 CCL19 CCL2 CCL20 CCL22 CCL24 CCL27 CCL3 CCL4 CCL5 CCL7 CXCL1 CXCL10 CXCL11 CXCL12 CXCL13 CXCL16 CXCL5 IL10 IL2 IL4 IL6 TNF
